Paper: PMC9003416
Gene lists read by software from the paper's tables and supplementary files (Rummagene). Names were converted to human gene symbols, whatever the organism studied; row order is not kept.

Column: polymers-14-01349.nxml--Formulations
Caption: the composition and the actual values were put in the design as summarized in **Table 2**  Composition of PPN-LPHNPs with their experimental value of respective responsesF1F2F3F4F5F6F7F8F9F10F11F12F13F14F15
Genes (10): ATP5PF, F10, F11, F12, F2, F3, F5, F7, F8, F9
